Gene lists read by software from the paper's tables and supplementary files (Rummagene). Names were converted to human gene symbols, whatever the organism studied; row order is not kept.

Genes (14): MMP1 CXCL8 CXCL1 ADAMTS4 IL1A IL6 CCL22 CCL19 ADAMTS5 CXCL6 TNF IL1B MMP13 MMP3
Column: 41598_2023_47498_MOESM1_ESM.docx-2-Genes; 41598_2023_47498_MOESM1_ESM.docx-3-Genes; 41598_2023_47498_MOESM1_ESM.docx-4-Genes
Caption: (range, 6 to 44 months) after the index surgery for ankle fracture (Supplementary Table **S1**)  Supplementary Tables

Genes (13): GAPDH IL1A MMP1 CCL19 CXCL1 IL6 TNF IL1B MMP13 CXCL6 ADAMTS4 MMP3 ADAMTS5
Column: 41598_2023_47498_MOESM1_ESM.docx-8-Symbol
Caption: (range, 6 to 44 months) after the index surgery for ankle fracture (Supplementary Table **S1**)  Supplementary Tables

Paper: PMC10654697
